Gene lists read by software from the paper's tables and supplementary files (Rummagene). Names were converted to human gene symbols, whatever the organism studied; row order is not kept.

Genes (7): CLEC6A, ETV6, SELENOI, PPP6R3, TSPAN9, RCC1, CD9
Column: v1.xml-Table_1-Gene_A

Genes (8): ABHD12B, HENMT1, CLEC4D, DPP3, FOXJ2, GUCY2C, GUCY1A1, ANO2
Column: v1.xml-Table_1-Gene_B

Paper: PMC4704135
